Paper: PMC9553523
Source: Rummagene, which extracts columns of genes from supplementary tables. Genes are given as human symbols even where the study used another organism, and not in the table's order.

Column: JO2022-1022580.nxml--ID
Caption: score-related genes with survival in LUAD patients was analyzed using UCR. As shown in **Table 1**  UCR analysis of the 152 identified DE-hypoxia and ferroptosis score-related genes explores 17 genes associated with LUAD patient survivalMAPK4TNS4WFDC2FSTL3FAM83A.AS1ITGA2KLK11SLC16A3PHLDB2VGLL3SNX30KCNQ3SMAD9ANGPTL4LAMA3CTD.2589M5.4STK32A
Genes (15): PHLDB2, KLK11, KCNQ3, MAPK4, SLC16A3, ITGA2, VGLL3, STK32A, LAMA3, TNS4, SMAD9, SNX30, FSTL3, WFDC2, ANGPTL4
